Paper: PMC10792363
Source: Rummagene, which extracts columns of genes from supplementary tables. Genes are given as human symbols even where the study used another organism, and not in the table's order.

Column: ccr-23-2313_supplementary_table_s2_suppts2.xlsx-Sheet_1-Gene
Genes (999): SMURF2, DUSP1, HJURP, NARF, ADAMTS3, RAD51, PIM1, PAXIP1, SLCO4A1, MYH9, USP1, SORBS3, BCOR, FAM53B, COL5A3, UIMC1, CTNNAL1, GYPC, FZD1, VPS13D, C11orf68, RUNX1, SH3GL1, SLC39A1, PCIF1, GJA1, DTNA, RBCK1, SQLE, PGK1, GLTP, TP53BP2, CLIP2, GOSR2, RAB20, PDK1, PLK2, CCN5, PFKL, KCMF1, PPP2R5B, CSGALNACT1, GRK5, MARCHF6, BIRC2, PNRC1, FILIP1L, KCNK2, SDC1, COL5A1, SGF29, ERO1A, NRSN2, ABTB2, BGN, GRSF1, HS3ST3A1, SYT12, AXL, SPAG1, RAN, GPN3, PTGER4, CDCP1, DUSP14, ARID5A, CYP51A1, ELL2, PGF, RASSF7, SPOCK1, QSOX1, TES, LDLR, GPER1, MXD1, HDAC5, SLC25A36, SOX9, ALDH1A1, UBA6, BCL2L2, TMCC1, NPAS2, CDKN1B, SLC26A6, EMP3, RRAGD, SAT1, DIAPH2, MEX3D, SMOX, RYBP, DENND4C, DAAM1, KLF7, KLF6, NEK1, RUSC2, CLK1, SFXN3, TMSB15B, BFSP1, EGLN1, TPD52L2, QKI, NIPAL3, ASF1B, TRIB2, LPIN1, SERTAD2, SPHK1, TSGA10, DKK3, XPNPEP1, ADD3, RAPGEF1, WSB1, AKAP12, CD44, LAMB1, PTTG1IP, SMTN, PDLIM2, CAPN5, SLC35E3, PXN, PPARA, MAST4, VLDLR, ODC1, PSMD9, UFM1, RCAN1, NYNRIN, PHF21A, ENG, CAVIN3, SOAT1, GRAMD1C, ITPR2, CARS2, RPS6KC1, HMOX1, SEC14L1, HTRA1, EHD2, FOXD1, SIAH2, IFT74, KDM5B, LOXL1, TREX1, HACL2, PLIN2, HES2, NAGPA, LPCAT1, INSIG2, BFAR, DDR1, KIF11, MTX1, POLE, USP36, DYRK1B, WTAP, CASP6, TEAD4, FNDC3B, MT2A, ANGPT2, MSMO1, SRPX, TXN, PPFIA4, ING2, RNASET2, MYOF, COL1A2, CEBPD, CITED2, ME2, HSPA5, CHSY1, BACE2, RACGAP1, PXDN, HERC3, PDGFC, ATP1B1, TRA2A, ERCC5, NUAK1, ZNF654, RAB3B, ATG9A, ZYX, BTG1, KRT14, ADIPOR2, THBS1, SLIRP, ATP7A, EGR1, S100A6, MEF2D, IGF2BP2, COL4A1, MLLT3, CRKL, LIMS1, PIGH, TRMT5, RASA3, TUBB6, MAPK7, S100A3, PFKP, SLC39A8, DDB2, CASK, MAFF, SLC19A1, ITGA5, TRAF6, NEDD4L, PEA15, JUND, RARS1, RPL36A, ARID3B, SNTA1, CEP55, ASAP1, NCAPG2, LONP1, ACVR1B, CTNS, LDHA, DST, VDAC1, FTL, CENPQ, TMSB10, AK2, SMS, CCNG2, SLC2A1, MAPT, ZMYM2, ADM, GDF15, WAC, KTN1, GPRC5B, SGSM2, N4BP2L2, LGALS1, PRC1, NOTCH4, MIF, SRCAP, PLAUR, SRD5A3, TRIB3, TGIF2, SPRY1, NOCT, KBTBD11, EFEMP2, CCT6A, SDC4, RELA, RETREG1, KRT7, SPAST, PIH1D1, CAVIN1, GTF2E2, PADI1, SLC43A3, SLCO5A1, RBKS, SERPINE2, ZMIZ2, CENPU, CRTC3, BCL10, DPYSL2, PKMYT1, IGFBP2, CIC, HCFC1R1, DHFR, FOXO3, CYTH3, DDIT4, TNFAIP6, RBM15B, MKLN1, FADS2, PIM2, RIPK4, DPYSL3, GLCE, NFKBIA, RORA, VWA1, CDH2, MYC, RAB11FIP5, SMAD7, BUB1, DNAJB6, IER5, IL1RAP, FAS, FLNB, NT5E, CREB3L2, RGS3, SLC6A6, SIRPA, SPP1, ITGB5, ATAD2, ANXA2, TEX10, PPARD, CYP1B1, ITGB2, MAP3K3, NFASC, TRIOBP, TRIO, IRAK1, NUSAP1, ANXA3, IL13RA1, SWAP70, TUBB4B, VEZT, TK1, MYBL2, GPNMB, MAP3K4, POLM, ZNF395, NDRG1, STK4, DPM2, MKRN1, HSPD1, PTGIS, NCKIPSD, SLC3A2, HDAC9, GLS, TM4SF1, CDS2, PSMA3, IFNAR1, MGLL, PRPSAP1, GEMIN7, INSR, SEC61G, RIOK3, DERA, PSMA7, YEATS2, MTMR1, ENPP1, MNAT1, HIVEP2, SERPINE1, COL5A2, NADSYN1, HBEGF, SPG21, SRGN, HAUS2, RUVBL2, TICAM1, INHBA, LSR, ITPK1, ARL4C, B3GALT4, GADD45B, MPI, CYTH2, TFRC, ZC3H7A, BCL6, PPAT, OLFML2A, FBXO42, HOXA4, GLRX, FKBP4, FSCN1, NRN1, ECT2, NUDT15, HNRNPA1, HMGCL, POLG, RGS16, PHC2, RNF4, BZW1, COL18A1, TRPC1, VEGFC, ENO1, IGF1R, ENPEP, CDKN1C, UAP1, NME1, ORC1, SGK1, METTL22, DDX39B, CADM1, PDLIM4, CDT1, MAPK1, MTSS1, TANC2, CCNI, HIF1A, JMJD1C, ICAM1, ASXL1, EGFR, VKORC1, CLCN5, SPSB1, SORL1, PPP4R1, TACC3, DEPP1, SPG7, EIF4A3, F8, ARHGAP5, ZFP36, KDM2A, ZBTB25, AFG3L2, GPRC5A, PAQR4, RNGTT, EPAS1, GYS1, ABCB6, CDC42EP3, PRKAA2, SEMA5A, MGAT5, ADARB1, TUBA4A, MARCHF3, IFNGR2, IL17RA, JUN, PLOD2, BPNT2, DUSP4, SHANK2, SLC1A1, SYTL2, CTNNB1, EIF2S1, ENO3, ADAM10, TNFRSF10B, JUNB, MAPK8IP3, GSK3B, MED6, KCTD15, CDK2AP1, ANTXR1, KDM4C, PTPRF, ATXN1, ACAP2, NEDD4, CYRIB, RNF126, RBPJ, STK39, CALM1, TGM2, CD59, TNNT1, NUDT18, NTAN1, HOXA5, ZHX2, TGIF1, PAFAH1B3, AMPD2, RNF24, PELI2, LUC7L, ABCA1, SAV1, PNMA2, PHLDA1, KNTC1, CSPP1, SLC19A2, SLC38A2, KIFC1, TPM1, PALLD, GPI, PYGL, ASPH, GGA2, YPEL1, PAICS, GSN, CHST15, MAGED1, PLEKHG3, NSDHL, ATRX, SMAD6, STC2, PSMB7, LOXL2, GNA13, SIRT3, CTSD, TSC22D2, CRYAB, XRCC6, TYMS, OGFR, NAP1L1, PPP3CC, VPS11, DEGS1, CA12, ANGPTL4, EPHA2, PDK2, KLF4, TPI1, H1-2, GPC1, MYH10, BCL2L11, LIMCH1, IFIT2, TGFBI, KAT2B, ORAI3, BHLHE41, ALDH2, KLF11, B4GALT2, CLPB, PTPN14, TCF7L1, THBS2, PRKCA, RNF19A, SLC16A1, LSS, FAM13A, GMFB, VPS26C, RAB9A, SRSF3, RLF, N4BP3, PLEKHA2, ANXA5, TIMM17A, TP53, PEX3, NFKB2, DPYSL4, GCH1, SCD, MUC1, MN1, SLC10A3, RNPS1, CEMIP, LARP6, TRAF3, TEK, TCEAL1, RPS6KA2, PGPEP1, CALD1, LDHB, TNIP1, KDELR3, IMPDH1, HPSE, TAB2, AHNAK2, TXNRD2, DKC1, RFC1, TGFB1, NENF, IER3, JAG1, ANKRD10, ANKLE2, TOB2, ADORA2B, OSMR, FJX1, ITGA3, TMEM41B, CSRP2, PTPRO, NFIL3, DRAM1, GAS6, BCKDK, ID2, ING1, TENT4A, MAGED2, DR1, LRP1, CELF2, ALDH18A1, RAI14, INSIG1, SAP30, PTPRR, PTGS2, MPP2, GPR161, DBNDD2, AVPI1, CDC42SE1, STARD13, S100A4, SLC22A5, TCF3, CNIH4, AXIN1, TNC, SUMO3, SOX12, PSMD2, H2BC5, PPP1CC, BTN2A2, GAPDH, CLK3, EDN1, PRKAR1B, S100A2, BMS1, HBP1, IGF2, CNOT7, ENO2, BID, PLEKHO1, TNFAIP3, MMP2, FAM162A, BMAL1, PMP22, STK10, S100A10, TFAP2C, BACH1, BNIP3, PMEPA1, RHOBTB1, SORBS2, SCARA3, BNIP3L, GCLC, TAPBPL, UBE2J1, TUBB3, NEDD9, CCN2, MICAL3, ISG20, LEPR, PPP1R14B, SRSF6, TNFSF9, TLCD3A, HIGD1A, TPBG, TACC1, MET, MVD, UMPS, TSKU, PSMC4, RNASEL, IGFBP5, ACAT1, DYRK2, PERP, HERPUD1, SOD2, ALDOC, ARL6IP5, CXCL8, KCNMA1, LRP5, AK4, SEC24A, CORO1C, NR4A1, ACTG1, PNP, PPP1R13L, PTCH1, CYB5A, SERPINB2, ATP2C1, UBE2O, FAM171A1, F3, COL4A2, SLC20A1, ANKZF1, FOXN3, ZNF292, PLOD1, MLYCD, RIN2, LRRC32, HSPH1, HES1, VAPB, SHFL, FN1, SH3YL1, FAM234B, SOX4, MMP24, COXFA4L2, SPATA2L, SNX24, EHBP1L1, TSR1, CEP112, CEBPB, RRAS, CDKN1A, SHOX2, HDAC1, RRP1, TIPARP, KIAA0513, NOAZFP, PLAGL1, P4HA2, TMEM120B, ITPR1, TMX1, CDK19, LHFPL2, RRAS2, CA9, MZT2B, AP1S2, SCARB1, CUL4A, EFNA3, RAP2A, THBD, ZBTB1, VEGFA, HOMER1, TNS1, VHL, LHFPL6, CCND1, ZFTA, ZNF629, ATG14, FTSJ1, RIC8A, TNFRSF14, MBD2, REC8, PNN, JAK1, GRK3, DAPK3, GADD45A, SPAG4, TNFAIP8, SLC37A4, CAV1, MEF2A, BHLHE40, RIT1, CDK1, AFAP1, MCM5, CENPF, HSPA12A, TBC1D8, SLC16A2, SYNPO, CAMK1D, SPRED2, PGAM1, NFKB1, MAP2K1, ENOSF1, CHIC2, EEF1AKMT3, TMEM45A, PPP1R3C, FOXM1, TGFB3, ATF3, MAP4, IDH2, PDIA3, ALDOA, APOL2, HLA-E, MELK, RASGRP1, VIM, CHST1, SLC27A3, DCHS1, SERGEF, ARSL, PFKFB3, CCNG1, EGF, FOSL2, CDC42EP2, KLF13, CCN1, SLC16A3, APOD, FYN, IL6, DAPK1, SLC2A3, IMP3, PGM3, GMCL1, CAST, RHOC, PAM, TXNIP, DCAF7, GRHPR, ANKRD1, OSBPL10, RASSF2, FOS, KCTD3, APPL2, DNAJB4, ANXA1, PDCD10, JMJD6, PGM1, STC1, WDR43, BCL2L1, CDK18, PACS1, ARHGEF7, PGAP1, ZMYND8, GSS, LOX, DDIT3, B3GNT4, PVR, DIDO1, CEP250, HDLBP, RPL27A, MTHFD2L, TLE1, NID1, FLT1, CARD10, OBSL1, NT5DC2, RRAGA, CDC42EP1, AMPD3, OXSR1, SLC6A8, FNBP1, PPP1R15A, LXN, GAB2, ECE1, PEX13, HGF, RCOR1, MAPK6, MBOAT2, NR3C1, SLC35E1, MAFK, VEGFB, WASF2, KRT15, RRP9, POLR2H, SRGAP2, SPRY2, PTP4A2, ACAP1, TRIP13, PRR7, SLC38A1, HK1, APOL1, MPP1, KLHL24, FKBP9, P4HA1, EIF4EBP1, PLPP3, MXI1, SAMD4A, BBX, DLGAP4, LGALS3, RNASE4, IRS2, DTL, CHN1, CTTN, PTPRB, AGPAT5, KRT19, ZNRD2, PPRC1, CTDSP1, DISC1, HMOX2, IGFBP3, GBE1, KDM4B, TUBB, VWF, FHL1, HK2, GEMIN2, PTGS1, TENT5A, CUBN, SLC39A14, DDX41, TBC1D9B, ALDH1A3, FANCI, CDCA4, NOL3, FLNA, ZBTB20, RASSF1, SLC7A5, NAMPT, PDK3, TBPL1, ETS1, MXRA7, DUSP6, EPOR, DIXDC1, ARFIP2, NFATC4, OSTF1, BIRC5, HLA-B, H3-3B, HYOU1, KDM3A
